Paper: PMC9623573
Gene lists read by software from the paper's tables and supplementary files (Rummagene). Names were converted to human gene symbols, whatever the organism studied; row order is not kept.

Column: NIHMS1843512-supplement-Supplemental_1.xlsx-Sheet1-Unnamed_1
Caption: All Abs used for mass cytometry analysis are listed in **Supplemental Table I**
Genes (48): ANPEP B3GAT1 CCR2 CCR4 CCR5 CCR7 CD14 CD163 CD164 CD19 CD22 CD24 CD27 CD28 CD33 CD36 CD38 CD4 CD40 CD44 CD5 CD68 CD79B CD86 CD8A CEACAM8 CR2 CTLA4 CXCR3 CXCR4 CXCR5 FAS FCGR1A ICOS IL3RA IL7R KIT MRC1 NCAM1 NDUFA13 PTPRC S100A9 SELL SLC2A1 SLC2A3 SPN TNFRSF4 TNFRSF9
